Paper: PMC9822106 (part 113 of 178)
Source: Rummagene, which extracts columns of genes from supplementary tables. Genes are given as human symbols even where the study used another organism, and not in the table's order.

Column: pcbi.1010761.s009.xlsx-Epi_GEMs-V4305
Genes (46): GMEB1, FNDC3A, PANK4, TTPAL, ZBTB48, ACP3, PLXDC1, MARCO, TNKS, RAB2B, SEMA3B, CCNB1, ZNG1E, LAIR1, TRIM21, RNF141, PLCE1, EXD3, PCNX2, RABL2A, KLHL18, SAMD8, KDM6A, ZNF101, NPAT, CCDC174, NPL, MMS22L, PTGIR, ADCK1, IL12RB2, LRRC2, STRADB, PYROXD1, VPS13B, GPC3, RSAD2, PDLIM3, CADM1, ATG9B, CDKN1A, ZNF626, ST3GAL2, ZNF263, PKN2, COG5

Column: pcbi.1010761.s009.xlsx-Epi_GEMs-V4306
Genes (45): MAFF, R3HCC1L, TRPM2, TTC32, UGDH, TMCC1, LIPT1, CEP250, CEBPA, TMTC1, ALDOC, NR1D2, NXF1, PDE4A, AGTPBP1, THSD1, FCSK, GHRL, IGF2R, JUNB, DPY19L3, ZNF582, WHRN, SLC25A40, SLC11A1, TNIK, MCM3AP, IKZF4, MTHFR, SLC6A6, FAM193B, POLI, ZFYVE28, MTMR4, ATP9B, MFSD8, NKG7, ISG20, KCNN4, RANBP9, FBXO42, ZNF784, CYB5D1, RAB30, ZBTB49

Column: pcbi.1010761.s009.xlsx-Epi_GEMs-V4307
Genes (37): CRIP2, NTRK2, PIP5K1B, CPQ, SLC8A1, RPA1, NKG7, SLC9A8, DHX57, PIK3CG, GTF2IRD2, CES2, ZNF41, ZMYND8, GNLY, PCSK5, ARNT, PILRA, ZNF683, CCND1, PTP4A3, SFRP2, ZNF276, IREB2, TAB2, MLLT3, SCG5, BIRC5, SIPA1L1, ASS1, RGS3, SPON1, ZSCAN18, AP5M1, USP24, NCF2, TFR2

Column: pcbi.1010761.s009.xlsx-Epi_GEMs-V4308
Genes (43): IQCN, DDHD1, FRS3, SLC25A45, SOX17, RRM2B, SLC39A9, RBM48, PRCP, SERPINE2, DDI2, XPNPEP3, CLN3, ZNF654, PLXND1, NIPBL, MT1E, CRTC3, KIF19, SMNDC1, ETFBKMT, FLOT2, PRKCE, LPCAT1, BTN3A1, OSBPL7, PLCXD1, GAS7, ZEB2, TRIM14, HAS1, VMO1, SIGLEC1, CALHM6, SCYL2, UBLCP1, EAF1, NCOA2, ZNF48, ARHGEF15, CNOT6, YY2, ATG2A

Column: pcbi.1010761.s009.xlsx-Epi_GEMs-V4309
Genes (42): HIP1, LRRC8B, ZNF573, TACSTD2, RMND5A, UBAP1L, MPZL2, FXYD6, GTF2IRD2B, VPS26B, ADPRM, SLC5A3, PARP8, KDM7A, ATXN2, KLF4, POU2AF1, KIR3DL2, SH3TC1, IFRD1, FGD2, SORD, KMT5C, POLH, CATSPER2, AZI2, USP21, PIEZO1, TRIM59, MIS18BP1, TRAPPC9, ZEB2, CMTM4, TRAK2, BCL3, ACOX1, ITPRIP, CPAMD8, CERK, KLF7, ZNF211, PHKB

Column: pcbi.1010761.s009.xlsx-Epi_GEMs-V4310
Genes (45): DGCR8, PPP1R3E, ZBTB40, TFDP2, CFB, LAG3, S100A11, STARD9, ENG, TRIM21, ZRANB1, RNF214, NAP1L5, COL5A3, DBT, LRRC8B, CERT1, USP51, PDK3, RNF130, KDR, GOLM2, ZNF844, RGS5, PROK2, PIGB, PRR7, COG1, ADAT1, CXXC1, STX3, HSPA6, TYK2, CCL4L2, MAVS, TMEM164, MEF2A, FICD, RIPK3, TSPAN4, SLC25A44, PLIN2, PGAP6, PDE9A, VILL

Column: pcbi.1010761.s009.xlsx-Epi_GEMs-V4311
Genes (44): MZF1, NRGN, PRRT2, MAP1LC3B2, ERMAP, RGS16, NR2F1, APOL3, ZNF10, CARS2, STIM2, RALGPS2, SLF2, NBEAL2, ZC3H8, DUSP10, CXCR2, MNMIP1, SERPINB8, NPC2, POLRMT, MIGA2, SLC24A1, GMIP, MMP12, IL10RA, MAN2A2, NSUN6, TMT1A, DLC1, NTHL1, TTC12, DPF3, IFI30, NCF1, HEG1, RBM41, TF, XPO7, CLEC7A, GMCL1, QTMAN, METTL15, ITGB4

Column: pcbi.1010761.s009.xlsx-Epi_GEMs-V4312
Genes (43): PHF8, ALG11, CCDC97, KBTBD3, DLL4, TAGLN, ZNF236, RBP7, ZNF484, COX18, GPRC5A, TSHZ2, USPL1, RAB11FIP4, CPNE7, RIF1, RAP2C, C1orf54, PLEKHM1, MLLT10, PDE7A, HARBI1, FAM193B, GMFB, PTPN22, ATP13A2, ACSS2, GOLGA7B, TOP2B, ARK2N, CCL19, CCL8, FBXO46, ARMCX3, MICAL3, POLI, ZNF385A, TNS2, TMEM40, LOXL2, VPS50, GSE1, CCDC82

Column: pcbi.1010761.s009.xlsx-Epi_GEMs-V4313
Genes (43): ZNF84, TMEM182, GCH1, BLK, GDAP2, BCKDHA, TIMD4, PI4KA, ZNF37A, ZNF180, SYNC, PGBD2, ARPIN, GON4L, NUDT16, LEF1, LOXL2, SEZ6, CBR4, SMAD7, EMP1, RIMKLB, ZNF787, CASD1, WWC3, NEK9, EMCN, THRA, ZNF785, DDX39B, WDR89, HIVEP2, SERPINB7, ATP2B1, CDADC1, PARP4, MAP3K7, OSTM1, ZBTB39, PPIC, COL5A2, ITM2A, TINAGL1

Column: pcbi.1010761.s009.xlsx-Epi_GEMs-V4314
Genes (45): IL4I1, PATL2, MMP3, YPEL1, DENND4C, PRELP, TMED8, DIO2, S100A14, ST8SIA1, KLHL20, UMAD1, B3GAT2, RBM10, RGS2, KIF3A, LAT2, SLC30A1, FAP, DIPK2B, VPS11, WDFY1, PRDM8, HIRA, FAM117B, LOXL2, HHAT, PODXL, ZYG11B, ITGA5, PYROXD1, C1orf54, ZNF92, KIDINS220, TRIM73, GALNT11, TDO2, HELLS, SEC24B, XKR8, TMEM158, COG8, TRMT6, KLHL27, CLIC3

Column: pcbi.1010761.s009.xlsx-Epi_GEMs-V4315
Genes (45): RABGEF1, PAN3, ATP8A1, XPC, ACER3, MTMR1, CLDN1, SFT2D2, MON2, YY2, NLRX1, SNCG, ZBTB1, LRIG2, CDK10, ACSS1, APBB3, PABPC3, ITGAE, DYRK2, CD248, PTER, ZNF841, RPS6KA4, MIGA1, BBC3, CDH23, ITM2A, ALG12, COL5A3, AP1G1, HERC5, ZCCHC10, AMPD2, SETD2, RBKS, LEMD3, SP4, CREBZF, NRDE2, AP1AR, DOCK10, PIAS2, ING1, TBX21

Column: pcbi.1010761.s009.xlsx-Epi_GEMs-V4316
Genes (48): MAN1C1, NOMO3, ECM2, USF3, RPTOR, CNFN, SC5D, DIDO1, TAB3, ZNG1E, RABL2A, DDX19A, CATSPER2, STAC3, CES2, TCAF2, MSH3, SLC36A4, ANKZF1, ADNP2, PPP1R15B, NR2C2, SDCBP2, ERN1, TSPAN2, TNC, HSPB1, HEMK1, DSTYK, ZRANB1, EIF4E3, CD55, MPRIP, RASA1, PTGDR, MOAP1, C11orf96, DCAF8, MBTD1, CD59, H2BC21, HSPA6, ADM5, RHEX, ACTA2, NFATC1, ZNF561, OLFM2

Column: pcbi.1010761.s009.xlsx-Epi_GEMs-V4317
Genes (40): SERTAD3, PLAUR, SAT1, SLC35A1, EHBP1L1, CHD3, DLG1, SULT2B1, STMN1, MALT1, CTC1, ZNF677, GPD1L, ENPP2, YBEY, HELLS, SLC17A5, BATF3, CXCL11, ZC3H18, CD96, DGAT2, C3orf38, ZNF136, ARRDC2, CCN1, RUNX3, FCRL3, ZNF548, USP20, WDR48, KLHL6, SSBP3, FES, EDN1, CAVIN1, SEPSECS, MMEL1, HPS4, APOM

Column: pcbi.1010761.s009.xlsx-Epi_GEMs-V4318
Genes (48): USPL1, MFHAS1, RASA4, KDM4B, ATP13A3, RGP1, POGLUT1, ZNF100, RNF157, DDHD1, PHTF1, CHKB, WARS1, TMEM192, ARL4C, ANKRD35, CMIP, CCNY, AHCYL2, HEATR5B, TOX, PIK3AP1, IFI30, IL9R, BRSK1, CHMP7, SOCS2, NLRP3, TRPS1, MAP7D3, EML2, NAAA, PALMD, NIBAN1, MSL2, ITM2C, S100A6, KIF13A, STAB1, TOGARAM1, EDEM1, P2RY11, SEMA4F, CTBS, NPIPA1, NR4A2, ATP7A, CD70

Column: pcbi.1010761.s009.xlsx-Epi_GEMs-V4319
Genes (45): WDR82, CPEB2, LY6D, C16orf54, SGSM3, CPT1A, SPRY1, SPRR2F, BRD9, EIF5A2, IGF2, BBS2, ZNF677, DOCK11, ZBTB10, KRT80, NPRL2, SLK, TSPAN5, LYRM1, REM2, VPS11, SRF, PHAF1, TAB3, XRCC4, CSAD, ZNF236, DBF4B, RCHY1, GEM, CTSW, PRH1, RFFL, AKNA, UBXN7, FLOT2, AMZ1, RBM34, PRCD, NHERF2, ALDH1A3, MYL5, SAMD8, KCNE4

Column: pcbi.1010761.s009.xlsx-Epi_GEMs-V4320
Genes (44): SOCS1, PRKACA, CCDC184, SFXN5, TTC32, CLK4, CPEB2, PTPRS, MT1F, BBS9, ZNF738, RNGTT, PLCG2, GALNT1, ZMYM6, MDM4, ZNF77, RRP12, CEP290, FBXL5, EEIG2, XRN1, PDZD8, ZNF26, FAM111A, SGF29, POGZ, EBI3, DENND1B, RAMP1, ADAMTS4, MTMR6, KLHL15, PLA2G2A, BCAS4, ZBTB39, IL1RAP, CYP27A1, USP24, HERC2, DYSF, RFTN1, NCK2, RALGAPB

Column: pcbi.1010761.s009.xlsx-Epi_GEMs-V4321
Genes (42): CTCF, RUNDC1, SLC25A37, FCAR, RNF169, ARB2A, FKBP15, TFF3, CLK4, ZCCHC8, CATSPER2, SH3BGRL2, DNAJC10, ELL2, TBK1, MAP1B, SLC30A4, PLCH2, KLHL8, SLC2A3, PAXIP1, ZZEF1, SNED1, PPP6R2, SCAMP4, RHOU, RANGRF, SLC2A13, STRN, ZKSCAN8, MESP1, BCL2A1, FBXO9, ZNF318, PXYLP1, ZNF527, SRRT, SNRNP48, ZNF813, RAD51D, NIBAN1, CTDP1

Column: pcbi.1010761.s009.xlsx-Epi_GEMs-V4322
Genes (44): BCL2A1, AP3M2, NFATC1, GK, WBP2NL, ESCO1, UCN, TRIM21, TSLIG3B, HNMT, PRR5, RASGRP3, FCGBP, RBM22, MAGIX, STRADB, CHERP, APOOL, GSTM3, BCKDHA, MARF1, ARHGEF11, HLX, COL8A1, MANBA, SEPSECS, GALNT11, AGAP2, EPHA2, FBN2, ZNF461, ACSL1, SLC43A2, AGGF1, BICDL1, POLM, AASDH, PIF1, KLHL9, RPUSD2, SEC24B, HELZ, MTMR12, MGLL

Column: pcbi.1010761.s009.xlsx-Epi_GEMs-V4323
Genes (43): CASP10, ADCY7, PSTPIP2, S100PBP, SBK1, PATZ1, RP9, WASHC4, ZNF562, NEK7, HSD11B1, FRMD4A, C9orf72, NOXA1, FZD10, LPCAT2, GMIP, MYL2, ZNF595, ARAP2, EGR2, PRDM15, CDHR3, ZBED2, YTHDC2, BCKDHA, CLSTN3, GRAMD4, SSBP3, RAD1, EDRF1, VCAN, TRIM41, DUOX1, TLK1, ZNF277, ITFG1, CHD7, RNF214, NCF1, CDKN2A, MTMR11, CDYL2

Column: pcbi.1010761.s009.xlsx-Epi_GEMs-V4324
Genes (45): ZNF800, NCALD, OPN3, VPS45, KIF3A, BLTP3B, EGFL6, AMFR, OPRM1, TENT4A, ZNF526, MAVS, MYL9, ZNF585B, SERTAD3, LEMD3, LETM2, PROB1, RASGRP1, GPX3, TPK1, CCDC146, ZNF790, ZNRF1, CPE, MTMR11, LRRC14, NLRC3, SUZ12, MBD6, TECPR1, PRR5, TPRN, GCH1, GK, GRK5, CAAP1, SMCR8, TET3, NIPAL3, TFEB, IGF2R, CBLL1, ZNF397, PLEKHB1

Column: pcbi.1010761.s009.xlsx-Epi_GEMs-V4325
Genes (40): IFITM10, TRIM5, GCHFR, TRIM46, ACP3, PBXIP1, NCKAP5L, INO80B, CIC, CTSO, CDYL2, HYCC2, MIEF1, AMT, ZSCAN25, TOP3B, LRBA, KDM6B, SLC16A7, DPYSL2, EHF, ZNF597, MYO15B, TAOK2, TSPOAP1, UBN2, TOGARAM1, LGALS7, HEMK1, ZNF626, GHRL, CARS2, MPZL2, DAPP1, MADD, CREB5, KIF21A, IRAG1, SLC51A, USP25

Column: pcbi.1010761.s009.xlsx-Epi_GEMs-V4326
Genes (39): RALGAPA2, KLHL28, HAS2, FNIP2, KBTBD11, KIAA1958, RAPGEF3, TRAPPC2, MIA3, OAS2, CSNK2A2, ANTXR2, NXPH4, DAPL1, NR2C2, DCAF16, PRXL2A, APOBEC3A, PI4KB, TACC3, ENO3, RAD51B, POLR3E, SPATA2L, NOSTRIN, HSP90AA1, ARRDC3, ZNF317, MBOAT1, ZNF669, TASOR, VTI1A, PARD6B, TECPR1, HES4, CLN3, SLC45A3, IL17RA, CHCHD6

Column: pcbi.1010761.s009.xlsx-Epi_GEMs-V4327
Genes (45): H4C16, BCAT1, CCDC18, KLHL27, ID3, ACP6, C1QC, SAMTOR, TAMALIN, LIG4, CTDP1, ABRAXAS1, PKHD1L1, BLTP3A, KANSL1L, KAT8, AGO2, PEX1, EDRF1, JUNB, AP5Z1, DSTYK, PLXND1, HEATR1, GCHFR, H2AC6, FUT7, BIRC5, MAD2L1, NCOA2, CWF19L2, SPAG9, STAC3, SUSD1, SLC16A10, SLC7A6OS, PHACTR1, BCL2L1, ADAMTS9, R3HDM1, C1QA, AZGP1, SLC24A1, GAS6, CCNL2

Column: pcbi.1010761.s009.xlsx-Epi_GEMs-V4328
Genes (46): UGCG, CNBD2, KCTD2, TTN, PIK3C3, DNAH1, RAB5B, FAM91A1, FAM193B, CEBPA, AUTS2, CXCL9, CEP295, MCTP1, RASSF6, RANGRF, GNAQ, IFITM3, CHRNB1, DCAKD, DOK3, MICB, SGSM2, S100A12, PDP2, SERTAD3, KLHL20, TMEM143, PLXDC2, MACC1, DRAM1, FOXJ3, WDR6, ZNF507, KLHL3, EPHA1, FOXO1, NPRL2, POC1B, PROSER1, RIC1, CHFR, DIP2A, PRKRIP1, TRABD2A, PIK3R3

Column: pcbi.1010761.s009.xlsx-Epi_GEMs-V4329
Genes (44): ZNF304, HAGHL, VIPR1, MMP9, FABP5, IP6K1, DDX60, IER5, CEP57, H1-4, GNLY, KIF21B, RPGR, ADAM15, ZNF628, DENND5A, MDM2, MPHOSPH9, KLHL26, GCSAM, ZXDC, TBP, AURKB, ZBED2, MTMR6, FLT4, MAN2B1, CCDC97, PCLAF, ATG9B, FCHSD1, SMIM8, RNF24, USP25, CCSAP, F2R, TP53INP1, ACBD4, EXOC6, SUCO, TMPRSS11A, JAG1, TTL, C2orf76

Column: pcbi.1010761.s009.xlsx-Epi_GEMs-V4330
Genes (40): ZNF571, UBQLN2, DOT1L, MTF1, ITM2C, TMEM158, DCP1A, EGR3, DOK3, TIGD7, TMEM161B, EML3, C2CD5, PDS5A, TCAP, SARM1, RIPK2, PPM1M, TREM2, USP32, MPPE1, KRT8, ALOX5, APOL1, BRPF3, REL, PRICKLE4, CYTL1, ANKRD52, RAD51D, COG8, NPPC, ZNF577, CUL4B, RUNDC1, PHC2, SETD2, PDE4D, ZCCHC7, IRF8

Column: pcbi.1010761.s009.xlsx-Epi_GEMs-V4331
Genes (48): BAMBI, SFR1, CCL23, RHBDF2, TMEM156, SOAT1, PHF7, TDRD3, MAFF, SIN3B, SPIN4, ZFP62, DBT, SEC24A, FCGR2A, FIG4, SYCE1L, MAP9, PDPR, IGFBP6, HSPG2, STEAP4, ZMYM5, FOLR2, ITPRIPL1, UBA7, ADAMTS4, CYP3A5, KDM6B, ZBTB34, TMED5, IL2RB, PHAF1, HEXD, CYB5D1, IFI30, USP24, ZBTB14, SLC16A13, FAM193A, TMEM65, ACKR3, STC2, OTUD3, FAM219B, NUDT17, VPS9D1, NSUN3

Column: pcbi.1010761.s009.xlsx-Epi_GEMs-V4332
Genes (41): METTL18, KICS2, PGD, SLF1, AGK, FOXO3, CD101, GPATCH2L, ATG13, ZNF92, LARP4B, CEBPD, ZXDC, THAP5, GPATCH1, AUTS2, IDE, FAM3D, MMP3, MACIR, FRZB, TAB3, OCEL1, MIGA2, NGLY1, POLR2M, TAF1C, ZNF467, S1PR3, VPS53, TRIM25, PPP1R3F, ACTB, RANBP2, RXRB, JSRP1, ARMH3, RCOR3, ARHGAP19, USP25, ELMOD3

Column: pcbi.1010761.s009.xlsx-Epi_GEMs-V4333
Genes (43): FBXO11, DMXL2, BATF, UBXN2A, GZMB, CHFR, MPP1, SPRR2A, CENPF, ENG, GRAMD1B, SETD1A, NOTCH1, SNAPC4, CLCN5, IGFBP6, CNTRL, TECPR1, AP1G1, RABGEF1, BORCS6, CDHR3, SEC23IP, HGSNAT, IGFBP5, TK2, ANKRA2, WFDC1, CCDC136, RHOT1, CXXC1, ZNF493, USP28, RYBP, CAVIN1, POLR2A, TIFA, NPRL2, KRABD2, ST6GALNAC6, METTL17, AGR2, STRIP1

Column: pcbi.1010761.s009.xlsx-Epi_GEMs-V4334
Genes (40): GPM6B, TSPAN1, CAPN10, MED13, NINJ2, SPINK2, IL18R1, OPRL1, GNS, GFOD1, ZNF766, VPS13B, ARRDC4, CNN3, KDM7A, HYCC2, IFT38, MMEL1, KRT16, ZNF502, AGER, PCDH17, MAN2B2, PTGER2, FMNL3, SGK3, KLHL8, RAPGEF1, ZNF37A, TRIB3, CGRRF1, AMPD3, PLAGL2, BATF3, AGFG1, ZNF14, YTHDF3, CXCL13, ZNF362, GM2A

Column: pcbi.1010761.s009.xlsx-Epi_GEMs-V4335
Genes (44): SP140L, PHF8, PROCA1, CA5B, SUPT3H, SLC2A13, PMP22, UBASH3B, NUP98, TPRN, SPATA2L, KLF8, ESAM, RAD51B, LRRC27, USP9Y, RNF44, HIPK1, TRIM73, FIBIN, YY2, GPR146, KLF12, SGK1, KLHL17, SPG11, S1PR1, IVL, ZXDC, IL23A, DHX37, UPK1B, PLIN2, TOGARAM1, ZBTB21, ACAP3, RRM2, ZZEF1, RSAD2, ANKRD42, ZSWIM6, ALOX5AP, FSD1, GK

Column: pcbi.1010761.s009.xlsx-Epi_GEMs-V4336
Genes (41): NLRC5, RHOBTB3, PRKAR2B, HCFC2, CD9, PREX1, CDKN1C, ZNF335, WDFY2, SRBD1, GZMK, AGR2, CEBPD, MKNK1, CCNA2, FAM24B, SMAGP, SLC9A8, NCF1, FAM199X, DDX10, EAF2, CDK1, NOL12, SNX20, ESAM, PIGG, HCAR2, FOXK2, WDR48, PTAFR, SCRN2, CALCRL, PRRT3, SLC25A20, DYSF, MMAA, CXCL2, ERMN, LRG1, CSNK1G3

Column: pcbi.1010761.s009.xlsx-Epi_GEMs-V4337
Genes (40): APC, MAP4K4, EPHX2, KDR, PLEKHG3, RPTOR, MLLT11, TNFSF4, TRPV2, IL1RAP, SETBP1, AGA, SMIM5, EIF3C, RIT1, MT2A, IL24, TMEM260, DUOX2, LMTK2, GPM6B, PXDN, SLC37A3, ZNF668, MAP4K5, ATR, CRY1, CCL11, KIFC2, SNCA, ANKRD35, NR3C1, ZNF316, PECR, CSTA, TARS3, KBTBD3, ZNF236, NHSL2, PBX4

Column: pcbi.1010761.s009.xlsx-Epi_GEMs-V4338
Genes (44): RAB20, LY75, BCL11A, SIRAL2, ZNF280D, WDR82, KRI1, TNFRSF11B, MAP1LC3B2, ZNF414, ZNF407, LACTB, ZNF790, KIFC2, ATG9A, ICA1L, REXO1, LGR6, ATG16L1, NICN1, FHIP1B, ARSA, TMEM176B, TNRC6C, KRT13, PDLIM1, DENND4C, RAD54L2, FEM1A, KLRF1, GPR18, HAL, PRR14, TSGA10, HPSE, TBC1D14, ACVRL1, S100A9, SNX13, MGST2, PI16, CDK12, CRABP2, MAL

Column: pcbi.1010761.s009.xlsx-Epi_GEMs-V4339
Genes (47): PPIL2, KANSL1L, XPNPEP3, MAP3K11, NPTN, ALPK1, CTDP1, RAMP3, UBLCP1, BCL3, HIP1R, BPGM, SULT2B1, CYTH3, DNHD1, CD96, SAMTOR, KLHL36, DDX60, ARHGAP1, ARHGEF7, PHC3, NRIP1, ZNF836, TRIM5, IL6, CSGALNACT2, LTC4S, RFX2, CCDC152, AGR3, ZBTB25, ABRAXAS1, HSPA1L, LMNB1, PMCH, C10orf95, CLSTN3, STC1, ACAP3, KLHL6, USP20, LYNX1, TCF20, PLAG1, CKB, ZNF862

Column: pcbi.1010761.s009.xlsx-Epi_GEMs-V4340
Genes (42): ZNF12, CTSS, DNAJC16, SLC24A1, CXCL11, GALC, CDK19, CRISPLD2, ZNF480, TOP3A, GAK, OSBPL11, KIF5C, ZNFX1, IL1R2, KDM6A, ZKSCAN8, ANKRD36B, UBR4, DNAJB4, PPP2R5A, RBM26, TNFRSF10A, HYCC1, SYTL3, RNF103, LPAR5, PIGB, ZNF155, C2CD2L, AARSD1, ARID4A, DCAF5, GAN, FRMD4B, GPCPD1, CXCL14, WBP1, ZNF182, CATSPER2, ZNF821, ENG

Column: pcbi.1010761.s009.xlsx-Epi_GEMs-V4341
Genes (39): AP5Z1, ZNF324, NGLY1, KRT5, NCOA2, PHC1, GPD1L, EAF1, PRKCQ, MAN1A1, IFIT5, GAB2, RPTOR, C18orf32, TNFRSF4, SBF1, CNOT10, CYTL1, CCDC191, NLRX1, MSL2, NUDT16, RETREG1, CLSTN3, NRP1, USF1, CEBPA, DYRK1A, TP53I11, CCL18, MAN2B2, SOD2, ZNF397, BCL2L11, NPC1, MAPK14, SH3BP2, FAM13B, BOLA2B

Column: pcbi.1010761.s009.xlsx-Epi_GEMs-V4342
Genes (42): STRN3, KDM3A, FCF1, TDRD7, ZMYM5, MORN3, KDM6B, LPAR2, ZNF775, RAB29, ATXN7L1, SGMS1, MCF2L2, ABCA4, TUT1, PPP1R3E, VPS36, CCDC18, KRT75, KLRC1, FLVCR2, RNASE1, CHM, BOD1L1, ABHD5, LILRA2, RAB11FIP1, ANKZF1, ZNF566, SLITRK4, ZNF514, RRAD, HDAC4, LPCAT1, TRAPPC8, TCN2, COG5, ACYP2, VPS8, NKD2, ARHGEF26, RINL

Column: pcbi.1010761.s009.xlsx-Epi_GEMs-V4343
Genes (47): WNT5A, ANGPTL2, CEP162, REM2, LMO7, RHPN1, ING1, MLLT10, GFI1, CSF2RB, SMIM14, DSG3, KIAA1328, BICD1, ZC3H4, YLPM1, TMSB15B, SLC9A9, FBXL17, TNF, SEMA4F, ZBTB21, TAF3, KAT7, NFAM1, GGA3, NEDD1, TAPBPL, CLIP4, H2BC5, SFRP2, ORAI2, PHF8, RAB8B, ZDHHC1, PYGL, GSAP, RPAP2, PPM1F, MMP14, E2F5, LETM2, TRIM8, SMG6, DYRK1A, HLX, SLC2A1

Column: pcbi.1010761.s009.xlsx-Epi_GEMs-V4344
Genes (43): HAGHL, TMEM106B, FXYD1, THEM4, KLHDC7B, PKN2, OLFML3, SH2D2A, RPRD2, SDR42E2, RFFL, MAP1LC3B2, FAM110D, ITCH, MYL11, CEP126, GNLY, TXN, MMP1, VHL, PDE7A, TBC1D9, FCF1, TMEM116, RGS13, PTPRB, MMP19, IL13RA2, ABL2, PARP10, PHF12, ITFG2, RSAD1, TMEM144, RAB20, MTFP1, DAGLB, ARHGEF9, FAM76A, SEMA3C, SPRR2G, FAM91A1, CHD3

Column: pcbi.1010761.s009.xlsx-Epi_GEMs-V4345
Genes (39): PADI2, TXK, C18orf32, EXOC1, RRP12, AUTS2, CCNYL1, JMJD6, ZNF799, ARHGEF9, TUG1, HERC3, WDFY1, SCYL3, SOD3, WRN, ATG2A, HEATR1, CCRL2, TBC1D10B, PHKG1, GNG11, MIOS, MED1, SEMA4F, CAPN10, FOXO1, H4C5, ATP9B, ST3GAL5, PALMD, DYNLL2, PTPRG, MACC1, INTS3, CHD1L, METRNL, RBM43, APOA1

Column: pcbi.1010761.s009.xlsx-Epi_GEMs-V4346
Genes (43): EID2B, EVI5L, GKAP1, SPINT1, ALG12, GABARAPL1, COQ10A, ADM5, FBXO3, FEZ1, PITPNC1, ANKAR, NSUN5, PAK1, LAYN, CPVL, U2AF1, CCL19, SPARCL1, TAF3, FBXO41, ELL2, SPATA6, NAA25, ASXL1, DIDO1, SZT2, KAT2B, UBE2S, SLC36A1, BCAT1, GPR27, PPP1R14A, CTSV, RBM41, ZBTB4, GJB2, VHL, GTF2B, RAP1GDS1, ZNF790, COL17A1, VPS13B

Column: pcbi.1010761.s009.xlsx-Epi_GEMs-V4347
Genes (44): FAM8A1, ARL8B, TUBA1C, AMPD2, PDE4DIP, SUGCT, SPP1, RBM12, ZFHX3, ENO3, KBTBD8, XYLT1, DIS3, ITGB2, ADGRE2, SAXO6, SLC26A11, HAUS2, S100A8, PDPR, PDK1, CD3G, STS, CPLX1, ABHD18, IL23A, BMP2K, FGR, TTBK2, MAP1LC3A, NLRP1, ENO2, IGFBP4, EPHA4, PGBD4, ARK2C, SNN, HTT, KREMEN2, EPCAM, KCTD13, TUBE1, ITPKB, KLHL24

Column: pcbi.1010761.s009.xlsx-Epi_GEMs-V4348
Genes (44): PTGDR, CXCL11, TDP1, NPAT, KLF9, CASP10, UBOX5, GAPT, CCL5, B3GNT5, ABHD13, CRISPLD2, GZMM, SOCS2, TENT5A, RALGAPA2, LRRC28, NCOA2, CHST2, DNAH1, SS18L1, GLCCI1, MYL11, SLC16A11, NEK4, ZFAND2A, ARMC2, SLC22A15, AP5M1, SH3YL1, CCDC91, THBS2, RC3H1, XPNPEP3, DIS3L2, TUBGCP5, RHBDF2, TMEM131L, ZFHX3, KDM2A, SLX4, EIF2AK3, P2RX7, THAP12

Column: pcbi.1010761.s009.xlsx-Epi_GEMs-V4349
Genes (46): TASOR2, ZNF76, BNC2, TMEM181, FBXO41, ZXDA, C1orf174, ZSCAN9, P2RY11, DDHD2, GCLM, HCAR2, RPUSD2, BACE2, LMTK1, TOR4A, SAA2, MCF2L2, TMTC1, HIP1R, SELL, KCTD12, ABHD2, ZBED6, CD6, SLC40A1, TRAPPC8, ADPRM, TTC33, CD226, EMILIN1, CSF1, HIRA, ACLY, MIDN, ARMC7, IDE, ASPSCR1, PPWD1, NBPF10, OAS3, RNF113A, FST, NR5A2, CBL, UBOX5

Column: pcbi.1010761.s009.xlsx-Epi_GEMs-V4350
Genes (42): TTLL4, F8A3, FAM24B, JDP2, USP38, ACSS1, BNIP3, TOM1, ZNF571, PLK1, RAP1GDS1, NEU3, ARHGEF40, ZMAT3, SENP5, BMI1, PDLIM5, MBD5, RCBTB2, SERPINB9, TMEM120B, VSIG1, LRRN3, ERRFI1, NR4A2, CCL28, RNF135, TOP3A, BNIP3L, YPEL2, NUSAP1, ZNF26, PMS1, ATXN7L3B, CD300C, KDM6B, MOB1B, FAM193A, KLF12, MTG1, GPD1L, GOLM2

Column: pcbi.1010761.s009.xlsx-Epi_GEMs-V4351
Genes (41): TLR2, FRMD4B, SNX9, ACCS, TBK1, ACSL4, ALPL, KDM3A, LRIF1, F8A1, MIGA1, SDE2, TRIM13, FOXK2, TUBB, PSD4, BIRC5, BDKRB2, ZBTB33, FBXO11, FHIP2A, PHC3, BCL3, ZNF382, TSPYL2, LRBA, TTC9, SLC11A1, PHF8, TSPYL4, ADAM28, TRMO, MYO5A, BLOC1S3, STMN1, GNL3L, TNNI2, LRCOL1, NAMPT, HPS3, ZMYM3

Column: pcbi.1010761.s009.xlsx-Epi_GEMs-V4352
Genes (46): PSME4, ALG13, FAABTP, TAOK2, SERPINA1, CDK10, MAP1LC3A, PRCD, ACACB, AMPD2, NLRP2, SNX14, CRTC2, STYX, TYMP, ARHGEF40, AGR2, SLC20A1, TMCC1, RBSN, AOC1, NAIP, AREG, CD4, GPC3, ZNF605, CNTRL, GZMA, RPS27, NAPEPLD, TBC1D25, ADHFE1, MESP1, SATB1, H4C16, E2F5, RPS3, ADH7, ENGASE, ZNF654, TENT5A, RREB1, CPSF7, OGT, MTMR6, BCAS3

Column: pcbi.1010761.s009.xlsx-Epi_GEMs-V4353
Genes (40): STRBP, ZNF800, MAP1B, TSC22D1, PDGFRB, AGPAT3, EME2, AQP9, BBS9, CDK5RAP1, ZNF569, PRKRIP1, CLSTN3, SLFN12L, VPS39, TTC7A, PPM1A, PDPR, HPS4, WDTC1, RBSN, KLK1, ZNF227, STYX, ATP5MGL, ZNF554, RAB31, ZCCHC10, FOXO4, ATXN7L3B, EP400, KCNK6, DENND4C, ECM1, ME2, ZNF566, PNPLA6, PERP, CPNE2, NLRP3

Column: pcbi.1010761.s009.xlsx-Epi_GEMs-V4354
Genes (47): BAG3, FLCN, PPM1D, ZBTB1, ADAM15, LRG1, SYNPO2, SCAI, MAN2B1, EPHA2, SERPINB7, TPP2, ABCC10, B3GNT2, B3GALT4, MLLT3, KLHL21, KBTBD11, TMPRSS11A, IL1R1, NID1, ZNF808, C5orf22, RAB1B, ARID1B, KLHDC4, ELMO2, FAM219B, MCPH1, GPR155, CLIP4, NOTCH2, MYBL1, SNN, MTMR1, CPEB2, ABTB3, GTF2H2, MTUS1, CABIN1, FCRL6, DHX37, HIPK1, NBPF10, RPP21, HYAL2, STX16

Column: pcbi.1010761.s009.xlsx-Epi_GEMs-V4355
Genes (40): SLC38A9, ZNF510, NAP1L2, ZBTB2, ABCB10, SLC8A1, BRCC3, CUTC, KDM6B, RAB31, N4BP2, ZBTB21, KLHL24, CRACR2A, TMEM116, EAF1, CYB5D2, PAPOLG, ABHD14A, UAP1, G0S2, ABCA1, RHOT1, RUBCN, PREPL, LIPE, MARF1, ZNF345, DHX8, THRA, DNAJC16, NSG1, APLNR, FSAF1, RAB39B, PLEKHG2, STRN3, PTPRN2, CXXC5, SRGAP3

Column: pcbi.1010761.s009.xlsx-Epi_GEMs-V4356
Genes (44): BMP2K, SELP, KLF10, AGAP9, MRPL10, ATOSA, RPTOR, NAIF1, MUC4, SEMA7A, UMAD1, FHIT, CYB561D1, SMAD1, CWC22, MCF2L2, SGF29, COG2, TMEM45A, CHML, N4BP1, DENND6B, CRCP, ISLR, SOX9, ZNF75A, SMIM5, DUSP5, STAC3, NEK8, ZNF793, MMP17, GRB10, NFIB, ATF7IP, ORAI2, MSR1, RECK, NEDD9, AKAP10, MAFK, HUS1, CTBS, WHRN

Column: pcbi.1010761.s009.xlsx-Epi_GEMs-V4357
Genes (42): LDLRAP1, MBNL3, PROX1, STIM1, NUP153, ADAM17, PPM1M, ANKS1B, PBXIP1, CIPC, MYCT1, ZNF862, NOTCH4, SHISAL2A, ACYP2, TNFSF4, HDIP1, ARHGEF40, MSC, KIZ, AMPD3, AP1M1, KAT6B, ABTB3, KDM5C, LAPTM4A, ZNF557, SULT1C4, HGF, NPEPL1, PRAM1, CHORDC1, WDFY3, ETFDH, MXRA8, DUSP5, BNIP3L, GHRL, GATAD1, UGDH, UVSSA, RIT1

Column: pcbi.1010761.s009.xlsx-Epi_GEMs-V4358
Genes (41): COG1, BNC2, APP, ZNF222, ARL17A, CENPV, AGO1, VPS36, STN1, ASNS, CHI3L1, PRRT3, STYX, UBE4B, SAMD4A, HINFP, GK5, ITFG2, PPIL2, LY75, PRDX1, BRD9, CDYL2, RUNX3, HELZ, POU5F2, TXNIP, PCMTD2, PDIK1L, ZNF280D, CHD1L, H2BC5, ZNF808, RAB11FIP1, POU3F1, THAP5, REXO1, PLCXD1, ERRFI1, DCLRE1C, MMRN2

Column: pcbi.1010761.s009.xlsx-Epi_GEMs-V4359
Genes (43): AHCYL2, LYZ, ADCY4, TRIM66, ZFYVE27, FGL2, ADPRM, SFI1, ZNF605, FRZB, ZFP62, STAU2, GLYR1, ERAP1, OAS1, NSUN6, KLF7, NAAA, SPATA13, ZNF407, TMEM164, ARMCX3, SOX2, ZC3H6, CCL20, TNFRSF21, H4C8, SZT2, YY2, FBXW11, CNOT9, TNKS2, CCDC28A, MAP3K7, SPEF2, IFIT3, ABCD1, DGCR2, MATK, MEI1, CUL2, UBE2V1, TYK2

Column: pcbi.1010761.s009.xlsx-Epi_GEMs-V4360
Genes (41): PAQR3, TGFBRAP1, RASGRP1, TM7SF2, TRIB3, COL1A1, CACNB1, TIE1, TUT7, TMT1A, AMFR, C21orf91, MAP3K8, ARHGEF3, TSLIG3C, STK38L, LZTR1, SFT2D2, GRAMD4, KAT2B, EXOG, ANKRD22, WASHC2C, LRRC8C, STRBP, CHD8, GPCPD1, SLC27A3, FOLR2, SERPINB9, H2AC6, TVP23C, FNIP2, LCORL, ARHGAP35, NXPH4, RFLNB, IFI30, SPATA2L, NOMO1, KIR3DL1

Column: pcbi.1010761.s009.xlsx-Epi_GEMs-V4361
Genes (46): NR2F2, RAB3D, REC8, PTCH2, AURKB, BLTP1, SNTB2, TBCCD1, PIEZO1, CXCL2, IFITM10, DGKA, SGSH, GRAMD1B, VAV3, TNKS, CYGB, ZNF778, CTSG, USP36, CD69, IFNG, PRKCD, PLAC8, METAP1D, IL11, ADAM19, ZSWIM4, C19orf47, APLNR, RIF1, CLEC7A, CNOT11, TMEM144, EGLN1, ZCCHC8, ZNF652, IGFLR1, NPIPB15, ORC2, TIPE1, ZNF155, CYP3A5, CBL, PIKFYVE, ANKRD52

Column: pcbi.1010761.s009.xlsx-Epi_GEMs-V4362
Genes (45): DCTN4, SEC23A, ATG2A, ZNF595, RFESD, TNFSF13B, FAM76B, CD8A, TP53INP2, LMTK1, NAMPT, ZNF677, ATP13A3, TMPRSS11A, CD200R1, MYD88, FCGR2A, SEMA6A, HBA2, FCF1, SOD3, ADA2, PTGR3, SIN3B, HEMK1, SEMA4A, ZNF281, NUAK1, HDC, DGAT2, SCLT1, ZBED2, EIF5AL1, QSOX1, IGFBP7, SUSD6, PHLDB3, ARHGAP19, CD200, TRANK1, PKIG, HCAR3, ZNF816, ADGRG3, ZSCAN26

Column: pcbi.1010761.s009.xlsx-Epi_GEMs-V4363
Genes (41): PGPEP1, FOSB, LILRA4, MIA2, FXYD7, DDX51, ASPSCR1, RPGR, IRAK2, ZNF180, CKS2, TBC1D31, ZSCAN5A, ISLR, VPS45, BLM, MS4A4A, CEPT1, RAB20, PDLIM1, CALCRL, TBC1D14, CDKN2AIP, SPRR1B, QPCT, ZNF275, RUFY1, C12orf60, PRMT9, MPP7, MEF2D, BMI1, IRS2, ZNF600, KMT5B, YJU2B, VIPR1, CXorf38, SLC2A11, TPSAB1, LYVE1

Column: pcbi.1010761.s009.xlsx-Epi_GEMs-V4364
Genes (46): KANK3, PHACTR1, ZSWIM8, JMY, UXS1, MICAL1, ITGA9, FLVCR1, BCAS3, CLEC4G, MZB1, NRIP1, CTC1, SNX10, THUMPD1, IL32, PGF, MYBL2, RAB5B, CDKN1C, GRHL1, ZNF155, SMYD4, CHST2, CDKN2C, PCBP3, TMEM63A, TK2, MYL11, KLK5, ITIH5, CAMK1D, CSTA, TMEM88, TUBGCP2, SIRAL2, TRABD2A, TP53I11, PLOD2, PPIL2, NOTCH1, CEP290, CLN3, ZNF384, ING3, VEGFA

Column: pcbi.1010761.s009.xlsx-Epi_GEMs-V4365
Genes (43): WDR73, TIPE2, CCL21, PLXNA3, GDPGP1, ASXL1, CERT1, GPS2, FOXO3, CALCOCO1, JAM2, MATN2, TDRD7, SETD1B, RFESD, FAM110D, AGPAT3, RAB24, IL32, PPIC, ADCY4, KBTBD2, ACAD8, IKBKB, SAMD4A, NFATC2, ATP6V0A1, ZHX3, PGBD2, ABL2, ADA2, DDI2, XRCC4, SEZ6, USE1, SLPI, N4BP3, HOXD8, NCOA1, ERAP1, PTGDS, FBXO48, IRF9

Column: pcbi.1010761.s009.xlsx-Epi_GEMs-V4366
Genes (45): JMY, BCL6, ID2, MMP25, FBRS, SULT2B1, RHPN1, INPP5B, TLR5, FAM117A, ABCA7, THEM4, H2BC15, AGAP6, SLC25A44, SCAF4, ZNF331, FASTKD5, ZBP1, WDFY4, CCDC9, MCRIP2, XYLT1, EGR1, C11orf21, CCDC3, RAB20, PXK, CCSAP, FMO5, KLHL9, ZNF700, FGD4, SACM1L, RBM41, SAMD9, CCDC97, ZNF484, CTDP1, CYB561D2, GOLM2, RNF146, SLC6A6, FBLN5, LSR

Column: pcbi.1010761.s009.xlsx-Epi_GEMs-V4367
Genes (44): CHD8, CD69, COG2, LMNB1, NLK, PDE6B, DCAF1, SHROOM1, HNMT, RTN1, IL36G, CLASP1, BMF, HDC, EPHA1, RHBDD1, UBE4A, FMOD, JMY, GRAMD4, DMKN, MSLN, ARHGAP26, JUNB, TUBGCP2, ZBTB40, SMOX, CTSB, MCM3AP, CA11, SBSN, LMTK3, LIMD1, LTA4H, LYZ, IL18RAP, IRF5, GPR34, RRP12, PGM2L1, DHX38, INTS8, FBXO38, HERC4

Column: pcbi.1010761.s009.xlsx-Epi_GEMs-V4368
Genes (43): COL17A1, TUG1, CAMK1D, ARSD, ZNF292, SQLE, HMG20A, NDOR1, ZNF141, ACTA1, SPOCK2, LIMA1, SSX2IP, EPCAM, LATS1, ZFPM1, LYSMD3, MRGPRF, SESN1, KRT81, CCNY, NHERF2, FDXACB1, MARF1, CNPPD1, CCDC152, PNP, CDK11B, BCAS3, DUSP22, BACE2, CDK13, GPATCH1, TAOK1, BRD10, MYL11, EFNA5, RAB33B, LYRM9, SGTB, APOL2, ZNF761, ZNF37A

Column: pcbi.1010761.s009.xlsx-Epi_GEMs-V4369
Genes (45): LEAP2, SLC33A1, SENP3, PLXNC1, IDE, C1orf56, MEI1, MIA3, PPP1R21, KIF5C, CCAR2, IL3RA, DNHD1, GZMA, LRRC8C, MEF2C, FRS3, ARRDC4, GFI1, ABTB3, UCN, ABHD10, FILIP1, BTN2A1, RARRES1, PRDM1, TCEAL9, H4C3, EPM2AIP1, DGKA, PXYLP1, ARIH2, VAMP1, PRAM1, CSF1, CHIC1, TMEM170B, COX4I2, SPINK2, LPL, ATP10D, IL17RA, POGK, DLG4, LLGL2

Column: pcbi.1010761.s009.xlsx-Epi_GEMs-V4370
Genes (43): MEF2C, GRB10, GDPD1, IL1A, NRG1, CEP192, KRT6A, TFF3, GPNMB, YY2, TRAK2, FEM1C, HPGDS, CPSF2, C1orf162, PYGO2, ZNF266, ELMOD3, EXOC6, TIGD1, RAB9A, MXD1, ITM2C, RASA1, GCLC, ZNF550, KIF13A, PRKCE, HFE, ARAP1, TRAPPC5, AQR, LGALS1, SUMO4, MMP3, HENMT1, FCRL3, SEMA3B, HSPB1, RAB3GAP2, HOMER1, PARP8, IL3RA

Column: pcbi.1010761.s009.xlsx-Epi_GEMs-V4371
Genes (39): STRN, MMAA, NRDE2, STARD4, GPAT4, MANBA, ATF3, ZNF461, AKR1B10, OGT, H3-5, DOCK11, TAF1C, HSPA1A, ORAI2, LPIN2, H2AX, OSBPL7, MBOAT1, OSBPL11, LILRA5, RBKS, ANKRA2, FAM13B, GSDMB, PDE4DIP, OPRM1, GBA2, CSF2, SEL1L3, MLC1, MTMR1, GPR137B, DNAJC13, CXCL10, TRMT10B, SLFN12L, ALDOC, NPIPA1

Column: pcbi.1010761.s009.xlsx-Epi_GEMs-V4372
Genes (45): TFCP2, SPIN4, CLNK, AGA, TRMT10B, OXNAD1, KDM4C, NADSYN1, MMP7, ASB2, KLRC1, KLHL28, NFYA, NSMAF, PDLIM5, RABGEF1, DYRK1A, IL13RA2, CD14, CALCOCO1, CHFR, ATXN3, MYB, OSTM1, CABIN1, GALT, IFI27, KIF3A, ST8SIA4, JCHAIN, FAM174B, RRAS2, DMTF1, MAP3K3, WDR82, NXPE3, INPP4A, CYBRD1, COG2, MIB1, APBB3, ACAD8, TMEM158, RHOJ, PTGIS

Column: pcbi.1010761.s009.xlsx-Epi_GEMs-V4373
Genes (42): IL1A, H1-2, ZSCAN16, MTFP1, THAP7, FGF4, ALDOC, DIABLO, CLDN4, ZNF586, SLC20A1, TXNDC16, MBTD1, ZSWIM9, PXN, ABCD2, CASP10, NPLOC4, HGSNAT, SNX29, EID2B, PLEKHM1, IL32, PBRM1, KLHL36, SYT15, CYBRD1, ZBTB26, LOXL1, SYNGR1, SELENOP, SECISBP2L, THRA, PIK3C3, ATP5MGL, ESYT2, SOX9, RUFY1, TRPM2, AKAP11, ZHX3, RALGPS2

Column: pcbi.1010761.s009.xlsx-Epi_GEMs-V4374
Genes (41): SWT1, FBXW8, SAP25, ANKZF1, POLR2A, RNF146, SLC35E3, MYEF2, IL17RA, SHISAL2A, SFSWAP, MMP17, AZGP1, CXCL16, GNB5, LRIF1, ACBD4, ATOSB, CENPL, SYTL3, FAM193A, ZNF783, GRK3, VCPIP1, STXBP6, MITF, PHKG2, AP4S1, BTN3A1, ASCL2, RASD1, EIF3C, GSTM3, SMOC2, PRPF3, MYL5, FCER1G, ABHD18, RAB11FIP1, RARRES1, DIS3L2

Column: pcbi.1010761.s009.xlsx-Epi_GEMs-V4375
Genes (44): LRRC7, FGD4, ZNF646, ZSCAN12, TMEM182, ABHD15, NCK2, PABPC1L, EIF2AK3, ATP13A3, CEP85L, NAALADL1, BOD1L1, GLE1, ZDHHC6, VPS18, EGLN3, TC2N, MKNK2, ST6GALNAC6, ACOT4, ULK4, MAST4, PLAC8, VIM, EGFL7, SPATA6, ZNF354B, CWC22, RPRD1B, GPNMB, SULT1C4, PGBD4, SNN, HPS3, ZNF461, MDFIC, LAMB1, ZNF33A, ZXDA, TBC1D10B, ZNF689, ZNF692, AMTN

Column: pcbi.1010761.s009.xlsx-Epi_GEMs-V4376
Genes (44): WWP2, MSL1, POGK, SMIM1, ZHX3, DTX3L, OSBPL7, ZNF155, RCOR3, PRSS22, SEC24B, RARRES2, MYOM2, ZNF814, KRT17, KLHL2, SMCR8, DNAJB4, S100A7, PHF6, MSC, BLTP2, RASA1, ST6GALNAC3, GNA15, BBS2, JUN, HUS1, GPR160, TATDN2, NRF1, CDK11B, SYNGAP1, RCSD1, MYO6, ITPR1, CDH23, TIMP2, LILRA5, H4C3, PRSS23, P2RX7, CEP192, ARMH1

Column: pcbi.1010761.s009.xlsx-Epi_GEMs-V4377
Genes (46): CD70, JUP, TIMD4, SFSWAP, ULK3, SNX14, UPK1B, TSC1, LAMP3, C1R, RHOU, USE1, HIP1, PDE4A, CD200, TM6SF1, NFIL3, FLVCR1, ATXN7L1, LRCH3, ANTXR2, PLCB1, NFYA, RAD51B, HACE1, CEMIP, RAB33A, GCLM, TAF1, CACUL1, ZFC3H1, KLHL9, ARRDC2, HERC2, DMXL1, IL4I1, DENND2D, P2RX5, ARHGEF9, SIRAL2, CORO1C, DNAJC27, PPP1R21, ZNF787, CSTB, SERPINB5

Column: pcbi.1010761.s009.xlsx-Epi_GEMs-V4378
Genes (36): HGSNAT, NBEAL2, CCR4, GSDMB, TNFRSF1B, TGFBRAP1, KYNU, ATP6V0A1, MDM2, IRAK4, TMEM158, DHX40, PTGS1, DGAT2, ZNF148, AP3M2, CST3, MLXIP, NFAM1, FCHSD2, SOSTDC1, PPP2R2B, DNAJA4, GON4L, PILRA, ZNF142, C2CD2L, ZC3H12A, HOXB2, TULP4, KDM3A, RNASE6, OCLN, SHISAL2A, LETM2, SATB1

Column: pcbi.1010761.s009.xlsx-Epi_GEMs-V4379
Genes (43): CXCL17, TXK, NOL9, SSH1, STXBP5, LTF, IL1B, ATP2B4, NOMO1, CALD1, MACIR, TUBGCP5, PITX1, SNN, MEGF9, WDR48, ZNF75A, SOCS1, CENPL, VPS50, KIAA0825, CSF3, TENT4B, ARMC5, PDLIM3, ELMO2, UVSSA, KCNK6, NUP43, ISG20, BCL2A1, RGP1, HIP1R, P2RY11, SOCS5, NQO1, ZKSCAN2, PRKX, N4BP2, KLHDC1, PLCE1, KCTD20, ANGPTL2

Column: pcbi.1010761.s009.xlsx-Epi_GEMs-V4380
Genes (43): ENC1, TDP1, UBR3, NOSTRIN, PDZD8, HAS2, MEST, LMTK3, NR2C2, RCBTB2, DDI2, PLCH2, RNF41, CES4A, BBC3, RFX2, SOBP, ZNF75A, PHLPP2, HCAR2, AGO1, PLOD2, TLR6, CTSK, ZDHHC18, ZNF335, MCM3AP, TTLL4, SNAPC4, DIP2A, ARSD, ENHO, PNP, MUC4, CCDC14, HERC6, RPAP1, TBC1D2B, ZBTB26, STIM1, STXBP4, SSBP2, AARSD1

Column: pcbi.1010761.s009.xlsx-Epi_GEMs-V4381
Genes (44): P4HA2, MPZ, ZNF544, ASNS, COX18, TSC22D1, ATP10D, RABGEF1, NUP153, CDH23, VEGFA, BTBD9, RETREG3, ZNF18, FLT1, PDP1, ERRFI1, FBXO21, WDR59, HSF4, WDFY2, COCH, BBC3, MDC1, TNFRSF4, RASGRP3, WWTR1, GDPD5, TRMO, ASPSCR1, MRTFB, TXNIP, FIBIN, TRAT1, NRP2, CCDC144A, NUP160, RASD1, EGFL6, IL1RN, NLRP2, MINDY1, OAS3, SLC11A1
